Paper: PMC6341107
Gene lists read by software from the paper's tables and supplementary files (Rummagene). Names were converted to human gene symbols, whatever the organism studied; row order is not kept.

Column: 41467_2018_8069_MOESM2_ESM.xlsx-2_Fig_1e_9q31_gene_expression-GENE_SYMBOL
Caption: Identification of recurrent rearrangements t(4;9)(q**1**)  Source Data
Genes (7): ALG2, ERP44, INVS, NR4A3, SEC61B, STX17, TEX10

Column: 41467_2018_8069_MOESM2_ESM.xlsx-5_Fig_6a_diff_expr_genes-HUGO_GENE_SYMBOL
Caption: Identification of recurrent rearrangements t(4;9)(q**1**)  Source Data
Genes (909): AACS, ABCA4, ABCC5, ABHD5, ABHD8, ABLIM1, ABO, ABR, ACOT9, ACSL5, ACTA2, ACY3, ACYP1, ADAMDEC1, ADCYAP1, ADD2, ADGRG2, ADH1B, ADRB2, AGAP1, AGER, AGFG2, AGMAT, AHCYL2, AJAP1, AKR1C1, ALPK2, ALX1, AMACR, AMER1, AMTN, ANGPT2, ANGPTL7, ANKDD1A, ANKRD34B, ANKS6, ANLN, ANO3, ANO9, ANOS1, AP5B1, APBA2, APOBEC3H, APOC1, AQP7, ARG2, ARHGAP11A, ARHGAP18, ARHGAP24, ARHGAP35, ARHGEF37, ARL10, ARL11, ARL4A, ARPC1B, ARSI, ART3, ASB9, ASF1B, ASMT, ASPHD1, ASPM, ATAT1, ATL1, ATP1A1, ATP1B1, ATP6V1C2, ATP6V1E2, ATXN7L3B, AURKA, AURKB, B3GNT3, B4GALT1, BAX, BBC3, BCAR1, BCKDHA, BCL2, BCL6B, BEND4, BFAR, BICDL1, BIRC5, BIRC7, BLM, BMAL2, BOK, BRINP1, BRIP1, BSPRY, BTG1, BTG3, BTN3A3, BUB1, BUB1B, C12orf76, C17orf107, C19orf38, C1QA, C1QB, C1orf115, C1orf21, C2, C4B, C5AR2, C5orf47, C9orf152, C9orf40, CA10, CACNA1B, CACNB1, CACNB4, CADPS2, CAMK2G, CAPS, CARD10, CBLN3, CBX2, CCBE1, CCDC149, CCDC167, CCDC85C, CCL13, CCL18, CCNB1, CCND3, CCNP, CCR7, CD164L2, CD1A, CD207, CD22, CD300LF, CD72, CD79B, CDC25C, CDC42BPB, CDC45, CDC6, CDC7, CDCA2, CDCA5, CDK1, CDK2, CDKN2A, CDKN3, CDT1, CEACAM3, CEL, CENPA, CENPE, CENPF, CENPI, CENPK, CENPM, CENPU, CENPV, CEP41, CEP55, CES2, CETP, CFB, CFP, CHN2, CHP1, CHPT1, CHRNA2, CHRNA4, CHRNA6, CHST7, CHTF18, CIROZ, CIT, CKAP2L, CKS2, CLCF1, CLCNKB, CLDN14, CLEC2L, CLEC4A, CLIP4, CLMP, CLPTM1, CLVS2, CMTM4, CMTR1, CNGA1, CNPY4, CNR2, CNTNAP2, COL23A1, COL25A1, COL6A6, COMMD8, COMP, CORO1C, CORO7, CRIPTO, CSN2, CSPG5, CSRNP3, CSTF3, CTDSP2, CTLA4, CTNNBIP1, CTSV, CTXN1, CXCL13, CXXC4, CYP21A2, CYP2D7, CYP39A1, DAPL1, DBI, DCLK2, DCTN1, DCUN1D4, DCX, DDIAS, DDX31, DDX39A, DENND2D, DEPDC1, DEPDC7, DEPTOR, DEUP1, DHRS2, DHRS7, DIAPH3, DIXDC1, DKK1, DLG2, DLG3, DLGAP5, DMBX1, DNAI3, DNAJB5, DNASE1, DOC2B, DOK1, DSG2, DST, DTL, DXO, DYM, DYNLT2B, DYSF, E2F1, E2F2, E2F8, ECHS1, EEF2, EEPD1, EGFR, EHF, EMILIN2, ENO3, ENO4, ENPP3, ENPP5, ENTREP2, EPDR1, EQTN, ERFE, ERICH3, ERMN, ERRFI1, ESPL1, ETV6, EXO1, EZH2, EZR, FABP5, FADS2, FAIM, FAM111B, FAM124A, FAM161A, FAM177B, FAM227A, FANCA, FANCI, FANK1, FAS, FBP2, FCER1G, FCGR2A, FCGR2B, FCGR2C, FCGR3A, FCMR, FCRL3, FGF1, FGF9, FGFR2, FHL3, FLVCR2, FMO5, FNDC1, FNDC5, FOLH1, FOLR2, FOXO3, FOXP3, FPR3, FRMD3, FRMD5, FRMD6, FRMPD1, FRZB, FST, FUT7, FXYD2, FXYD4, FZD1, FZD4, GAB2, GABARAP, GABBR2, GAD1, GAL, GALNT17, GALNT5, GAS2L3, GATA5, GATA6, GATM, GDA, GDPD5, GFPT2, GGT6, GINS1, GINS2, GIPC2, GJB6, GLIS1, GLIS3, GLRB, GNAO1, GNGT1, GOLT1A, GPATCH2, GPR137C, GPR150, GPR160, GPR161, GRB14, GRIA3, GRIA4, GSDMC, GTF3C5, H2BC11, H2BC5, H3-5, H3C1, H4C8, HADH, HAP1, HAPLN3, HAUS5, HELLS, HEPH, HEY1, HEYL, HFM1, HHATL, HIVEP2, HJURP, HK3, HMCN1, HMHB1, HMMR, HMOX1, HMX1, HNRNPUL1, HOPX, HOXD9, HP, HPGD, HPN, HS3ST4, HSD11B2, HSDL2, HSPA12A, HSPA4L, HSPBAP1, HYAL1, IER5, IFITM3, IGFL1, IL13RA2, IL17RB, IL1R1, IL20, IL24, IL2RA, IL32, IL4I1, INO80C, INPP1, INPP5J, INSL3, INSM1, INSYN2A, IQCK, IQGAP3, IRAK1, IRAK1BP1, ISYNA1, ITGA2B, ITGAD, ITGB1BP1, ITIH5, ITPRIPL1, IZUMO4, JAG1, KBTBD2, KCMF1, KCND3, KCNG1, KCNIP2, KCNJ5, KCNK17, KCNMB1, KCTD13, KCTD15, KEL, KIAA0040, KIAA1549L, KIAA1671, KIAA1958, KIF13A, KIF14, KIF18B, KIF1B, KIF20A, KIF23, KIF24, KIF26B, KIF3C, KIF4A, KIFC1, KISS1, KLHDC8A, KLHL14, KLHL8, KLK4, KNL1, KPNA2, KRT80, KRT86, LAMA4, LAMC3, LBX2, LCN1, LDLRAD3, LEP, LGALS12, LHFPL7, LILRA4, LILRB2, LIMS2, LIPE, LMTK1, LPAR1, LPCAT1, LPO, LRP4, LRP8, LRRC27, LRRC31, LRRC4, LRRC52, LRRC58, LRRC8A, LRRN2, LTA, LTB, LVRN, LY6H, LY86, LYPD6, M1AP, MACF1, MAGOHB, MAMDC4, MAML3, MAN1A1, MAPKAP1, MAPT, MARCHF3, MARCHF8, MARVELD3, MBOAT1, MCF2, MCFD2, MCM10, MCM3, MDGA1, MDK, MEGF11, MELK, MGAT4A, MICAL1, MID1, MID2, MIOX, MKI67, MKNK2, MLYCD, MMP11, MMP9, MND1, MNX1, MOCOS, MORN3, MRPS24, MS4A1, MS4A4A, MS4A6A, MT3, MTCL1, MTHFD1L, MTMR2, MUC19, MUCL1, MYBL2, MYBPC2, MYEOV, MYO1C, MYOC, N4BP2L1, NANOGP8, NAPEPLD, NAT1, NAV2, NCAPG, NCK2, NCOA1, NDC80, NDRG2, NEDD9, NEIL3, NEK2, NEO1, NETO2, NFAM1, NFATC1, NFYC, NGEF, NHLRC3, NHSL1, NHSL3, NIBAN3, NICOL1, NINJ2, NIPSNAP3A, NKAIN4, NLN, NMD3, NOMO2, NOP16, NOS1, NOSTRIN, NPFFR1, NPL, NPNT, NR2C1, NR4A3, NRARP, NRXN3, NSG2, NUBPL, NUF2, NUP98, NUSAP1, NUTM2F, OAF, ODC1, OGDHL, OLFML2B, OPHN1, OR2I1, ORC6, OSBPL10, OSGEP, OVOL1, P3H1, PACSIN1, PAFAH1B3, PAH, PAK6, PARD3, PARVB, PAX1, PAX5, PBK, PCDH1, PCDH10, PCDH7, PCDHGA2, PCDHGA4, PCLAF, PDCD4, PDE5A, PDE8B, PDGFA, PDHA1, PDIA5, PDK4, PEX14, PGBD5, PGCKA1, PHLDB2, PHLPP1, PIK3R6, PIMREG, PIP5K1B, PITPNA, PITPNM1, PKNOX2, PKP4, PLA2G4C, PLCXD2, PLEKHG7, PLEKHO2, PLIN1, PLK4, PLOD3, PMAIP1, PMFBP1, PNMA2, PNMA3, POLE2, POLG2, POLQ, PON1, PON2, POU2AF2, POU3F1, PPARA, PPM1J, PPP2R3B, PRAP1, PRELID2, PRELID3A, PRG4, PRKAB1, PRKAR2A, PRKCA, PRKCH, PRKG1, PROSER1, PROX1, PRR5L, PRRG3, PRX, PSME2, PTN, PTPN6, PTPRF, PTTG1, PUM3, PYGB, QSOX1, RAB11FIP5, RAB35, RAD51B, RAMP1, RAP1GAP, RASGRP2, RASL10B, RASL11B, RBM20, RBP1, RBP2, RBP4, RCAN1, RDM1, RETREG1, RFTN1, RGMB, RHEBL1, RIBC2, RILP, RMI1, RMI2, RNF122, RNF150, RNF183, RORB, RPH3AL, RPP40, RRAGD, RREB1, RRM2, RUMY3, RUNX2, RWDD4, S100A11, S100A8, SAT1, SCAMP2, SCG5, SCNN1G, SCUBE1, SDS, SEC14L1, SEC63, SECISBP2L, SELL, SEMA3G, SEMA5B, SEMG2, SERPINA5, SERPINE2, SERPINH1, SERTAD4, SF3A1, SFI1, SGK1, SH2B2, SH2D4A, SH3BP4, SH3RF2, SH3RF3, SIDT2, SIGLEC1, SIPA1L3, SKA1, SKA3, SKI, SLC10A4, SLC13A5, SLC1A5, SLC20A1, SLC23A3, SLC25A20, SLC25A34, SLC2A14, SLC2A9, SLC30A2, SLC31A2, SLC34A2, SLC39A13, SLC39A2, SLC41A2, SLC45A3, SLC4A4, SLC6A15, SLCO5A1, SLFN11, SMAGP, SMAP1, SMIM10, SNX33, SOAT1, SOCS5, SOD3, SOSTDC1, SOWAHC, SOX11, SOX2, SOX21, SOX4, SOX5, SOX9, SPAG5, SPC24, SPECC1, SPIB, SPIN2B, SPOCK2, SPRED2, SRARP, SRRM4, SRSF12, SRSF2, SRXN1, SS18L2, SSTR2, ST6GALNAC1, ST6GALNAC2, STAB1, STAC3, STIM1, STMN1, STRA8, STXBP5L, SULT1C4, SUSD2, SYN2, SYNPR, TAB2, TACR2, TADA2B, TBC1D16, TBC1D22B, TBCB, TCEAL6, TCL1A, TDO2, TDRD12, TEAD4, TEDC2, TEKT3, TENT5C, TESK2, TFF3, TG, TGFBR3, TGFBRAP1, TH, THRSP, TIFAB, TIGD2, TIGD5, TIMELESS, TK1, TKT, TMC2, TMEM116, TMEM132A, TMEM165, TMEM210, TMEM253, TMEM267, TMEM35B, TMEM37, TMEM52B, TMEM72, TMEM97, TMPRSS2, TMSB10, TMSB4X, TMT1B, TMX4, TNFRSF10C, TNFRSF1B, TNFRSF25, TOP2A, TPST2, TPX2, TRAF1, TRIB2, TRIM36, TRIP13, TROAP, TSHZ1, TTC23L, TTK, TUBA4B, TUBB2B, TUBB4A, UBASH3B, UBE2C, UBE2S, UBE2T, UHRF1, ULK4, UNC5C, USH1C, UST, VAX2, VLDLR, VMP1, VPREB3, VPS51, VPS54, VSTM4, VTN, WASF2, WDR31, WDR89, WNT5A, WWC1, WWP1, XKR8, XRCC2, ZC3H12D, ZCCHC18, ZCCHC2, ZFAT, ZFTA, ZG16B, ZGLP1, ZMIZ1, ZNF154, ZNF219, ZNF233, ZNF266, ZNF285, ZNF367, ZNF385D, ZNF43, ZNF512, ZNF529, ZNF541, ZNF547, ZNF610, ZNF681, ZNF682, ZNF704, ZNF738, ZNF793, ZNF85, ZNRF3, ZWILCH, ZWINT
